Paper: PMC6610043
Source: Rummagene, which extracts columns of genes from supplementary tables. Genes are given as human symbols even where the study used another organism, and not in the table's order.

Column: Supplementary_Data.pdf-0-DEMs
Caption: threshold >0.99 and P<0.01 in MDS to construct the lncRNA and mRNA co-expression network (**Table SI**)  Supporting Data
Genes (56): ABAT, AEN, APOC1, ARPC5, ATP11A, BMX, C1QTNF4, CCNG1, CERT1, CFH, CHRD, CMTM2, COX7A1, DOCK9, DRC12, FAR1, FCRL5, FLT3, GCA, HERC4, KLHL23, LAMB2, MAP3K5, MCEMP1, NAXE, NCF2, NENF, NNMT, OLR1, PARP4, PHGDH, POGK, PTPRS, PXDN, QPRT, RGS2, S100A11, SETD1A, SFXN4, SLC49A4, SNX27, SPG11, SPTLC2, SRRT, STAT1, SULT1A4, SVIL, TCFL5, TET2, TKFC, TM6SF1, TMED3, TMEM154, ZBTB1, ZNF280D, ZNF397

Column: Supplementary_Data.pdf-1-DEMs
Caption: threshold >0.99 and P<0.01 in MDS to construct the lncRNA and mRNA co-expression network (**Table SI**)  Supporting Data
Genes (55): ACACA, ACSM3, AKAP12, ANXA11, APOE, APOOL, ARID1B, ARRDC3, C1QTNF4, CABLES1, CD2, CDK5R1, CEP83, CLIC4, CTH, CYTL1, EGLN1, F2RL1, FCGR2C, GHRL, H2AC6, H2AC8, HAAO, HACD3, HSPA5, IGF1R, ITM2B, KLRF1, LAMB2, LEPR, LMNA, MAP3K5, MCEMP1, MMP9, MXD3, NOD2, NUAK2, PHF20L1, POMGNT1, PPIAL4G, PPP1R3B, PSMD10, PSMD3, RAF1, RASSF2, S100A4, SAMD3, SCMH1, SFXN4, SLC25A10, SLC44A2, TBXA2R, TRAP1, VSIG4, WIPF1

Column: Supplementary_Data.pdf-2-DEMs
Caption: threshold >0.99 and P<0.01 in MDS to construct the lncRNA and mRNA co-expression network (**Table SI**)  Supporting Data
Genes (30): BCDIN3D, BICD2, C1QB, C1R, C1S, CAMK2G, CCDC106, FBXL17, LEPR, MTHFD1L, NT5C2, RANBP17, RPA4, RTL5, SCRN1, SLC44A2, STAT1, SULT1A4, SYNGR1, TBXA2R, TMCC3, TMEM161A, TNNT3, TRAF3IP3, TRIM38, TUSC1, UBASH3A, UBFD1, WIPF1, ZNF683
